Paper: PMC3786321
Source: Rummagene, which extracts columns of genes from supplementary tables. Genes are given as human symbols even where the study used another organism, and not in the table's order.

Column: bcr3368.nxml--Gene_abbreviation
Caption: curve method. Primer-probe sets for each of the genes were obtained from ABI (Table **1**)  Quantitative PCR probes setsINHIB ACOX-2TenCFN1COL1A1HIF1αLDHAIL-6IL-8VEGFSTAT3
Genes (7): FN1, LDHA, STAT3, IL6, VEGFA, COL1A1, PTGS2
